Gene lists read by software from the paper's tables and supplementary files (Rummagene). Names were converted to human gene symbols, whatever the organism studied; row order is not kept.

Genes (7): CD19 CD79A COL1A2 FCER2 FCRLA MS4A1 TCF7
Column: 40246_2017_101_MOESM8_ESM.xls-Sheet1-Additional_file_8_Table_S6_Summary_of_the_differential_expressed_genes_with_retained_intron; 40246_2017_101_MOESM8_ESM.xls-Sheet1-Unnamed_1

Genes (6): APOL4 CD19 CLEC5A FCRLA NIBAN3 PAX5
Column: 40246_2017_101_MOESM9_ESM.xls-Sheet1-Additional_file_9_Table_S7_Summary_of_the_differential_expressed_genes_with_mutually_exclusive_exon; 40246_2017_101_MOESM9_ESM.xls-Sheet1-Unnamed_1

Genes (28): AICDA BLK C1orf141 CD19 CD79A COL1A2 COL3A1 COL5A3 COL6A1 COL6A2 DKK3 DNASE1L3 FCRL4 FCRLA HTRA3 IL22RA2 KIRREL1 KLRB1 MS4A1 NIBAN3 PAX5 PLA2G2D PLD4 SPIB TCF7 TCL1A TNFRSF13C UBE2QL1
Column: 40246_2017_Article_101.nxml--Gene_ID
Caption: MPP group (Fig. 1a). The 14 up-regulated genes listed in Table 2 were IGHV1-69, CH17-472G2**3**  Down-regulated genes of the severe MPP group comparing to the mild MPP groupDNASE1L3PLD4SPIBTCF7MS4A1TNFRSF13COSTN-AS1RP11-731F5.2KLRB1IL22RA2IGKV2-29COL3A1HTRA3–COL6A2TCL1ACOL6A1AICDACOL1A2CD79AIGHV4-4COL5A3FCRL4PAX5CD19BLKC1orf141RP11-356K23.1FAM129CUBE2QL1DKK3FCRLAKIRRELPLA2G2D

Genes (15): BLK CD19 CLEC5A FAM124A FCRLA FCRLB FLT1 INHBA MS4A1 NIBAN3 PAX5 PLA2G2D PLD4 SPIB TCF7
Column: 40246_2017_101_MOESM7_ESM.xls-Sheet1-Additional_file_7_TableS5_Summary_of_the_differential_expressed_genes_with_skipped_exon; 40246_2017_101_MOESM7_ESM.xls-Sheet1-Unnamed_1

Paper: PMC5356355
